Paper: PMC9631616
Gene lists read by software from the paper's tables and supplementary files (Rummagene). Names were converted to human gene symbols, whatever the organism studied; row order is not kept.

Column: advancesADV2021006709-suppl2.xlsx-Suppl_Table_2-Unnamed_1
Caption: Click here for additional data file
Genes (275): METAP1 DCC GPR50 FDPS RAB3GAP1 VWA3B ID3 MAFB CYP2S1 ZXDB MLXIP TRANK1 MCMBP RUFY4 FADD GNAQ A4GNT FOXN1 IGDCC4 ZFR2 STAT6 ATG9A TLL2 EPHA5 ATP9A CRYBG2 MYO1D NRXN3 SCN5A NLRP8 MIPEP ZNF616 KIF12 LMF1 KMT5C BRSK1 VN1R1 IDUA ARL5A ARID1A NDUFAF8 TLN1 KMT2D SLIT1 TSPAN13 WDR11 RSBN1 LATS2 MTMR10 GABRA2 RGMA CPNE4 LEMD1 CD109 PLXNA4 CRYBG3 STEAP3 PHF6 ALG14 BAX SLC5A12 BZW2 TFEC EHMT2 TNRC18 SYT1 KCNK12 PCDH18 PCM1 STAT5A GSAP EDEM1 WNK1 ITPRID2 ACSF2 H1-4 BRD8 FPGT-TNNI3K PCF11 SELENBP1 ZNF90 CLINT1 DPYSL5 VWA5B1 COPA P2RX3 KDM5D PARVA FCRL2 IPMK MON1A HIVEP2 MYRFL ADAR SOCS1 CEP95 SALL3 BCL2 CLDN5 FLRT3 ATP1A4 SFXN1 RBBP8NL IRF8 ODAD2 G2E3 TIAM2 HR PTPRC ARL14 SOWAHD CTC1 KLHL14 LTBP2 CD38 USP9X PCSK4 KLHL36 P2RY10 UNC79 PASD1 FRK SLC15A4 ADH1C PCLO PEG3 H2AC17 GPR153 BMP2K FCRL6 GLP2R TPO HMGB1 CHORDC1 EPHA6 MDN1 MFHAS1 GUCY2F BTG2 GFRA1 CHD8 MYH3 DOCK2 LLGL2 TENM3 USP42 ZNF746 ZNF451 SLC24A3 FAT1 AKAP3 PTPRQ BEND2 OR4K2 MEGF10 FEN1 TUBAL3 NOL9 GNA14 ABCC3 PTGFR KDM6A MTG1 POU3F2 NLRX1 ERCC2 RRAGC COL22A1 TRERF1 PFKFB1 NELL1 ABCE1 BTK ZFYVE26 CREBBP FBXO4 ADCY6 HLA-B DUSP22 APOA1 SLC17A1 RASGRF1 NF1 IKZF1 PTPRK EP300 NCOA6 UBE2A SLC4A7 TEPSIN NOLC1 H2BC4 KCNK1 PRMT8 CYTH2 CD163 ADAMTS9 FCGBP DAZAP1 MED13L PIM1 GTF2B WAC SLC39A4 SCUBE3 CCND3 ACIN1 RIDA MED12 LPXN DNMT3B ZNF615 GRIK2 ADSS2 SEMA4C OGT GRHL3 ATP6AP1 PLA2G4F TTC38 UBTF RPRD2 CNOT3 KMT2A SZT2 H2BC12 ZNF564 NUP42 FLNC AP5Z1 FAM135B POM121 OSGIN2 NXPE2 STIP1 SDK1 MTMR1 S100Z ALS2CL TIGD3 TTC14 MYH8 RXFP2 AMOTL2 IGLL5 ICAM2 MLIP DNAH9 CLBA1 DNAJB14 SPTBN5 ANO1 MYO7A SCUBE2 SHROOM4 ASTN2 TM9SF3 METRNL UGGT2 KMT2C PIAS1 PPP1R7 ROBO2 RCSD1 COL4A1 TBC1D14 MAP1S ABLIM2 KRAS SOX17 HYDIN MYC RPS6KA6 ESRP2 SPZ1

Column: advancesADV2021006709-suppl2.xlsx-Suppl_Table_4-Supplemental_Table_4_Differentially_expressed_genes_FDR_0_05_log2FC_1_in_three_contrasts
Caption: Click here for additional data file
Genes (748): FSD2 ECE1 SNCB C1orf167 SYPL1 CCDC102A SLC2A5 SH2D4B CD163L1 RTP4 ACSM1 AGER TNNI2 ARPC2 EXOC6B RHOF CCDC87 FCRL3 HBEGF C15orf62 ZNF704 TREM1 PUS10 SMOC1 KIF13B PCDHGC3 TTC9 FAM3B CASP4 SLC15A3 HERC5 DOP1B ZNF222 ZNF318 BTBD2 CTCFL FAM163B TMT1A OGG1 SFRP5 TOR1AIP1 C1orf198 TOX PLPP7 TEX15 TPCN2 OR2A4 NR1D2 KCTD12 RBM43 MAPK10 CAPN2 PCCA CHLSN CCN2 C19orf18 MEX3A NFKBID SMIM20 AAK1 KIF13A PLEK ACVR2B MS4A6A RAVER2 SMCO2 PDIA2 OR13A1 NENF ZNF234 UGT2B28 SMIM41 FLT1 BMP7 ABI3 MAP4K1 SCAPER PEX5 VPS37B HMCES NPIPB13 POGLUT2 ZNF568 PITX1 FFAR1 PRDM15 FAM47E RNF152 HVCN1 NEIL1 UXS1 VAMP1 RABGEF1 RGS20 SOCS2 LMO2 ANKRD13A TCEAL4 AGPS SYTL4 MLKL NPAS1 SHISA8 PRR33 APOL1 SRBD1 IFT70A EEIG1 MYBPH ASS1 GBP3 IQCK SLC7A7 PGM2L1 SMOX GPATCH2 LSR PIP4K2A CRYL1 TOP2B ZNF606 DDX60 ATP8B2 TBC1D22A RNF213 FAM167B IFTAP FOXL1 SOAT2 KLHL34 KLHL33 CLSTN1 ACSS2 IGFBP4 SAMD9 RIGI MAST3 CRHBP SLFN12L PIANP PCK1 DISC1 SPP1 RAP1A KIAA0825 DNTT RNF24 GRHPR ZNF772 HIPK2 CAMP DEF8 SH2D5 FAM227A CD79A MYO1E ZNF581 SEMA4D DUSP1 QSOX2 INA STK3 SCIMP PCGF5 PLCL1 FAM167A ATF3 RNF125 GPR63 OSBPL10 CASP1 KSR1 C16orf95 CLIC1 ETV6 SLC38A5 MYH11 BAHCC1 PPP3CC IRF8 MYH15 LDHAL6B PDE9A NMT2 ZNF284 PDZRN3 PGAM1 GNB3 REL MEF2B TCEA1 LCK CABP4 VPS26B ASB2 BCAR3 HMHB1 AIM2 DRAM1 KIRREL1 BEND7 BCKDHA PKD2 SEC14L1 ESPNL GPCPD1 GCNT2 RGCC HSPA12A WNT6 LIMA1 DEPP1 MIXL1 NKX2-3 FNBP1 ZMYND11 CCR7 APOL3 GLUL ULK2 SPTA1 CNN2 MAG TBCC INPP4A AKNA PHOSPHO1 CD82 ITSN2 PDE11A HELB PTPN1 MAST2 TASOR2 SACS INSM2 ENPP3 CAB39L TAMALIN SLC25A30 PLEKHO2 TMEM210 ZDHHC22 TTC7B RGS18 KLHL23 OSBPL3 BTNL9 RAB19 IRF4 CHST12 FANCA PDGFD LZTS1 MARCKS TMEM40 FECH BORCS8-MEF2B TMPRSS13 SUB1 SBK3 DNASE1 TBC1D16 PTPRF SREBF1 AICDA DRC10 CPXM1 SMIM35 ZNG1E OSBPL1A AFMID FBXO10 S1PR4 NME5 IER2 IGFBP5 MEX3C RGS3 LCN8 PON2 LMAN1L CACHD1 H4C1 PCDHGC5 MOB3A PORCN NEU4 UBE2L6 STAB1 POGLUT3 FAM81A ROR2 RPS16 TMTC2 FBXO41 SEMA4A HEMGN NLRC3 TEKTIP1 APOL2 RDX CD40 ABR MTHFR MPZL1 TMEM134 MARCHF1 TMEM229B MGAT3 DNAJC5G NTS UBE2L5 ALDH4A1 ENO2 ABHD17C SH2B2 IFT56 ERFL WNT10A SOX9 ACSM3 KLHL21 GPSM1 ELOVL2 RGS13 OR10Z1 AMBP ADAMTSL2 HYPK PDE3B CTAGE9 TBX10 TBC1D32 SLC7A6 ZNF74 STING1 SERPINA11 LOXL2 KIAA1549L BST2 DACT1 IMP4 TMEM86A ZBTB33 PRR15 ZPBP2 PTPRS CASP7 CSRNP3 SLC26A2 AKAP7 ZAP70 HLA-DOB MAP2K1 NCOA3 DENND1C NLRP4 PARP12 CRPPA TLR10 XKRX TUNAR NCF1 HLX HEBP1 TFEB RHOBTB2 SLC6A16 RUNX3 EEPD1 TNNC1 PALD1 MYB BLVRA TOR4A SPIRE1 DEPTOR ARPC4-TTLL3 SPATS2L CYP39A1 ZNF860 AKT3 DENND2A HMGN1 CCDC188 GAB3 PLAAT4 TRPC6 HACD1 MYBL1 CNN1 GAS7 TMED8 SNX8 TUBA4B PYGB RFTN1 SEMA3G FAM151B ZC3HAV1L VPREB1 BTN3A3 SYNGR2 LCN15 COL23A1 TARS1 IL15RA MVD BIVM CLOCK GSAP CHCHD10 SPON2 DPEP1 HBA1 TNFSF8 ATP5IF1 RASL11A MS4A1 LRRC25 PKHD1L1 CC2D2A GOLM1 TUBA4A OAS1 FZD5 ARHGEF37 CABYR KREMEN1 CYP1A2 ILDR1 CYP26A1 RAP1B ZNF256 CYTH4 HRK CRIP3 NRIP1 ANXA2 CHST11 NPHP1 POLD4 PTPDC1 MPP1 PLEKHF2 FXYD7 WNT9A ZNF618 FOLR2 ZNF415 DISP1 NSUN7 PTPN22 NPIPB11 NUGGC LPAR5 USP2 CPEB4 TMEM191B CCM2 MFSD12 NPPA ROR1 WDR49 CHN1 GNA13 CAPSL TSPAN5 SLC25A24 FNDC1 ATP8A2 DRC8 IL12RB1 CYFIP1 CLDN23 PHTF2 MSR1 RCVRN LYPD6B TMEM17 SEPTIN8 TTC34 LSP1 IRF1 GAL3ST2 ANGPTL6 ADGRG7 SMIM45 JUP PTK2B BCAS3 CPD LYPD6 NAGK MYL2 WIPF1 CDC20B LRRC17 LSM10 CYBA CSMD1 ACO1 ZNF624 LCP1 TBXAS1 NPIPB7 RAG2 SAMD9L SLC27A2 PTAFR ACAP1 POU2F2 MOV10 GRAMD1B CHD1 C3orf70 IGF2R S100Z HS3ST3B1 ZFP2 ZNF285 LRIT3 PACS1 NLRP7 KCTD7 RGS14 PTGER4 CHI3L2 DDX60L PCYOX1L ZNF358 CBR3 RGS9 MAML2 RHOG AFF1 ZBTB42 ZNF532 P2RY12 GMIP ELL3 B3GALNT2 HS3ST1 LRRC32 CNR2 KCNJ6 PPM1D RNF11 CADPS LRFN2 OPTN PDLIM2 ITPKB ZNF418 ECHDC3 CD27 IL12A SLFN13 GPC4 PEA15 N4BP2L1 ASB13 SLC75A1 CHRNA5 CAMK1 ESR2 IL4R NDRG1 PRDM1 RINL GIMAP2 AOX1 KIAA1549 NPTX1 PTK2 LIMD1 ZNF491 CCDC195 POTEE WNT16 RCN1 PRKCD CEND1 STK17A STK40 CXCR5 FAM194C HDAC1 DNAAF9 MTARC1 PAK5 ANK3 R3HDM4 AKAP12 PACSIN1 RAC2 ZSCAN31 LAMP5 DNAJC10 GYPE HECW1 FAM43A TTC39B PLEKHM3 PRRG4 LCN6 CALHM3 RIMBP2 HSP90B1 NLGN4Y GCHFR NMI PDGFA MSTN VIM C12orf75 BASP1 ANO10 CREB3L2 CYB561A3 RPRML DPYSL5 GLYATL1B GLDC HDX PRXL2C IGLL1 PCDHGC4 N4BP2 EHD1 ACADM CEP70 BEST3 DAPL1 RHOBTB3 GRAPL PITPNM2 ATP4A S1PR2 KLF7 SPMIP7 FAM169A RASGRP3 PRR7 PHLDB2 IL40 PHACTR2 BMAL2 DENND10 MTARC2 TGFBR3 SLFN11 CES3 IZUMO4 FXYD1 RAB33A TFAP2C ZNF625 TRIM45 RAG1 SERPINA9 ENTPD6 TPR EIF4E1B RTP5 RHOBTB1 CD22 ZNF556 EPDR1 QPCT GBP1 MARK1 SERPINI2 CD58 ZNF365 ADGRF1 LCN10 TMEM272 MRM2 VMA22 CD86 ENOX1 MVB12B PRPSAP2 NEK11 SLC13A5 MS4A7 PRDM10 TMEM108 HS2ST1 GRAP KIFAP3 CTSH PLAC8 CSK TAPT1 DCN SH2D3A MAFA MIA3 C2orf76 CCDC197 KIF21A PIK3CA HTR3A SCARB2 PELI1 ENTPD4 SYBU MYO9A FPR3 RASSF8 LGI4 LOC102724023 ZNF589 KIF1B ZIK1 NR2F1 VN1R1 BICD1 HOOK1 LRRC8C KCNJ12 BDKRB1 DNAJB2 CREM IFIT5 TCEAL3 EIF4E3 TNFRSF13C DOCK10 MTMR12 MKNK2 NELL2 SPATS2 IFI30 HTR5A HLA-G SPRED2 ADCY9 ADARB2 IL10RA GPR155 TEAD2 ACSS1 ZNF835 VPS35L

Column: advancesADV2021006709-suppl2.xlsx-Suppl_Table_4-Unnamed_5
Caption: Click here for additional data file
Genes (417): PLBD1 SEMA3C NT5C1A NFKBID RTL4 BCL3 GLCCI1 C4BPB GAL3ST1 AMBP F5 RAB33A CXCL10 GNG8 MYOCD TG AOX1 NSUN7 TUNAR TRAF1 FAM114A1 MYL2 LRRC25 ZNF442 TMEM171 TNIP3 MCM9 ZNF879 MYLK3 TAPT1 TBC1D22A PHKA1 IL40 ARMCX2 KRT5 RAP1A POTEG LIMA1 NLRP7 MARCHF4 ZNF69 ID2 TFEC NABP1 SOX5 STEAP1 MYBPH RPH3A RHOG ZNF491 DUSP15 ZIK1 SERPINB5 IL4I1 LGSN VPREB1 BCAN ADGRA3 EHF MORC1 TNIP1 STEAP1B WNT10A NT5C2 ZNF835 PIM1 RPRML TBC1D24 IL19 NUDT11 ZNF114 TMEM98 KLRC4 CNN2 SIRPA HELZ2 DAZL GNG7 BATF KCNS1 TUBA4B ZNF214 KLF14 IGLL1 RAI14 CACNA1B RCVRN SSBP2 NFKBIE STK4 ANKRD55 ARID3B BIRC3 SEMA7A SSTR3 SLC22A7 SLC45A1 SLC15A3 ERVV-1 MTARC2 SPIC SH3BP5 P3H3 NCF2 CDS1 FOXL1 CSK TMEM200A FAM163B SLC4A5 FNDC11 CAMP ARK2N POTEM MPP4 LCN8 ZFAT ZNF385C RAMP2 CD82 FOXA3 UPK3A RSPH14 NUDT10 ZFP2 TRAF4 PYGO1 FBXO17 PLAAT3 NEU4 CPVL CNTNAP4 RGS3 IGSF10 IL7 PLEKHG7 KBTBD12 ZNF385B MS4A1 IL2RB GRB2 LRRC32 ABCA9 GPCPD1 IFTAP S100A14 LRCOL1 BASP1 KLHDC2 CR1L NEUROD1 SEC61B PTGDR CNTN6 SLC38A11 GAS7 ACP3 KLHL30 EPHB1 PDE11A LCN6 MAPDA CXCL13 PNPLA5 HRK MGST1 DENND1C TMC5 ZNF556 ABI3 FNBP1 CES3 RAB29 BTBD16 ARPC2 LYSMD2 POU3F1 IL12B HSPA12A LCN10 IDH3A ST3GAL1 ZC3H12A DAPL1 SDC4 GYPE LAMB3 MAB21L3 LCN15 ACCSL INSM2 CDRT4 TTC34 CA5A PRDM1 RAG2 SLC47A1 TMEM184B DRC8 TMPRSS13 DGKG ECE1 AFTPH CCM2L HMHB1 GEM CT45A1 MAGEA9B BAHCC1 VWA3B TXNL1 KIAA1217 SNCAIP KLRC4-KLRK1 OVOL2 FCAMR STK38 ZNF813 L1CAM TRPM4 GUCA1A LDLR TRPC5 ART3 HNF1B RAC2 MINDY4 CCND2 RRAS ITGB8 VMP1 EXOC3L4 CFAP263 KCNJ12 SFRP5 CYP26A1 HDDC2 KHDRBS2 MARCHF1 LHFPL1 SP6 KLHL33 S100A5 MILR1 NPTX1 ELAVL3 ACTG2 SH2D4B BEST3 STAT3 MFAP5 HCK LONRF2 HAVCR1 SERPINI2 HTR3A CXCL11 CPEB4 NAGK PTPN1 DPYD UGCG DNTT TNFSF15 CT45A5 FMO2 SERPINA10 GPR33 RYR1 STEAP2 LCMT2 ECEL1 ADAMTSL2 C1QB PAH THNSL2 FAM3B NCMAP ADTRP IL10RA FOXG1 R3HDM4 ADGRF1 KIRREL1 LORICRIN CRYM FXYD6 VOPP1 EBI3 HTR5A SNX11 PROKR1 NKX2-3 CALML6 BEAN1 CCNE2 P2RY14 CRIP3 SHPRH CT45A10 SIGLEC14 EEIG1 PAK5 MAP3K14 ISCU BICDL1 OGDHL GRHPR BCL2A1 SMIM35 SIGLEC5 SPATA18 RHOBTB1 DNAJB2 DPEP1 MASP1 NTNG1 POTEH PLEK UTRN CFLAR VPREB3 LYPD6 ZNF860 IL6 RHOD CRB3 CFAP91 IQCF6 P3H2 PLA1A FEV RHOF FAM131C CCDC88C SEC11C MAFA KCTD19 SERPINA9 MAP3K8 SNX8 MGAT5B KCNJ6 KRT6B MROH9 MICB GATA4 TGM2 ANO4 PLPP4 TBL1Y COBLL1 CFAP221 CTSH TRIM61 RASGRP3 TRIP10 MYB SOCS3 MESP2 ABCA6 OR10Z1 SETMAR C10orf71 ADRA1B IKZF2 PEA15 TANK S1PR4 TCAF2 GGT6 FRAT1 PTPN22 CLDN14 QPCT ACSL6 CT45A3 MRGPRX4 LCP1 CXCR5 AICDA DNASE2 ST3GAL2 TOP2B OAS1 CX3CL1 CXCL9 ZNF572 LILRA1 CCL22 ALDH3A1 SLAMF7 RASSF3 SIGLEC6 CHST15 CTRB2 CLEC9A DENND2A PTGIR MME GAP43 VSTM2A AIM2 GDF7 ZPBP DHRS9 ADAM8 SRMS PLSCR2 TMIE SYNGR2 ZBTB32 BHLHE22 ZDHHC22 RASGRF1 DBH FXYD2

Column: advancesADV2021006709-suppl2.xlsx-Suppl_Table_4-Unnamed_10
Caption: Click here for additional data file
Genes (322): TBL1Y HELZ2 HLX APLN TRIM45 TCEAL1 OLR1 AKT3 MAP2 LAMA5 IGLL1 BAHCC1 PKD2 ADAMTSL2 ZNF418 NNT SH3YL1 ZNF365 GYPE TLR2 IFI30 IFTAP H2AJ PABPN1L ZNF442 KIF21A LZTS1 EPHX2 ZNF256 NMU ADGRG7 SERPINA9 LCN6 FEV RHOG NRIP1 ZNF134 MIOX ZNF225 ZNF491 ATCAY PCYOX1 HACD1 CCDC85A TCAF1 ICAM2 RASSF8 ECE1 CALML6 ZNF222 FAM3B MVD PHOSPHO1 MS4A6A LCN10 CHST15 ZNF860 TTC24 TCEAL4 ELOVL2 SIX4 SMIM41 PDXK LRRC66 CXCR5 SREBF1 RPRML ABI3 EIF4E1B LCP1 FGR BIVM CLGN UACA IFT70A XKR3 SPMIP6 GNG4 ZNF284 ZNF625 SCRN3 MVB12B TUBB2B SERPINI2 AMER1 ZFYVE9 ZNF530 TP53BP2 ZNF568 IMPG2 NPTX1 NKX2-3 GPCPD1 KCTD12 CBR3 KLHL33 KCNJ12 PDE11A SLC27A2 KLHL34 L3MBTL3 LRRC25 NPL AICDA TMLHE CRPPA MAP10 MGST2 PGBD1 ZNF22 ADNP2 ZNF624 PDIA2 ZNF155 ITGAV NLGN4Y RASGRP3 RAB19 NAP1L5 SPP1 DLL4 NUDT10 FAM163B DDX60L AZGP1 HSD17B6 MYLK3 VAMP1 FBP1 ZNF10 ZNF69 TOP2B PCDHGA3 C3orf70 CPEB4 SLC26A2 MTARC1 PHACTR2 ZFP2 C19orf18 RUNX1T1 KIF13A HEMGN KIAA1549 PLGLB1 MAP2K1 CRAMP1 HMHB1 CSRNP3 ZNF233 CD163L1 GNG11 ZNF345 OSBPL1A BEND6 ZNF660 KIRREL1 PPIC ZSCAN9 SARDH CES3 ZNF549 RCN1 CHCHD10 TNFRSF10D LGALS8 SEZ6L2 INA PHYHD1 KLHL30 CCDC102A HOXD12 ZNF285 CAMP PCDHGA2 SBK3 ZNF235 PEX5 PIEZO1 PRXL2C RAG2 DACT1 NEU4 RTP5 TCEAL3 PANX1 ENOX1 MOB3A ANXA2 CRYL1 MAG DBH HECW1 AMN PACSIN1 AMBP ZNF704 ITIH3 SH2D4B OPN4 CCDC195 HTR5A KCNK10 ZNF582 FNBP1 LCN8 DENND2A PNMA3 MAFA HIPK2 GAL3ST2 OR5AN1 TNNI1 SRCIN1 MTARC2 SLC25A24 PIGR HTATIP2 RCVRN CCL28 COCH LYPD6 MISP AGRN MYBPH ECHDC3 PRR15 POGLUT2 SPRR2E FOXL1 CNKSR2 PAK5 HEXB JPH3 NLRP4 NTS RAD51AP2 ACP3 TUBA4A FAM151B TUBA4B PDZRN4 AIM2 ZNF835 ADAM32 ZDHHC22 TMEM174 HTR3A EXTL1 FBXO47 DPEP1 HS3ST1 DNAJB2 IGSF9B SLC1A1 NPPC TEX15 TFB1M SP9 ADGRF1 MSRA CECR2 INSM2 ZC3HAV1L XYLB ATP2B4 MAT1A SYNGR2 OR10Z1 PCCA GJD3 CFAP74 POGLUT3 ENPP1 KCNJ6 CNN2 FNDC11 TUNAR ACVR2B PITPNM2 PON2 PTPRN LCN15 CD27 CPQ GPSM1 ZNF649 SYCE3 ZNF404 PYGL DAPL1 SFRP5 AOX1 ZIK1 ZNF358 MYEOV FPR3 COL14A1 TSPAN5 TMEM86A EIF4E3 NUDT11 NME5 TNNI3 S1PR2 MYOM3 PDGFA BST2 MYO6 DNTT PTPN22 IGFBP4 RDX UGT2B28 C10orf71 MARK1 CYFIP1 MAB21L1 PHF8 PCSK1N ZNF577 TDRD6
